Paper: PMC11443211
Gene lists read by software from the paper's tables and supplementary files (Rummagene). Names were converted to human gene symbols, whatever the organism studied; row order is not kept.

Column: ccr-23-3298_supplementary_table_s1_suppts1.pdf-0-Human_chemokine_ligand
Genes (28): CCL1, CCL14, CCL15, CCL17, CCL18, CCL19, CCL2, CCL20, CCL21, CCL22, CCL26, CCL28, CCL3, CCL5, CCL7, CX3CL1, CXCL1, CXCL10, CXCL11, CXCL12, CXCL16, CXCL17, CXCL5, CXCL8, CXCL9, PF4, PPBP, XCL1

Column: ccr-23-3298_supplementary_data_s1_suppds1.xls-ST_lindsay_OS_matrix-gene
Genes (34): ANGPT1, CCL13, CCL18, CCL19, CCL2, CCL20, CCL21, CCL23, CCL26, CCL28, CCL4, CCL5, CCL8, CX3CL1, CXCL10, CXCL11, CXCL12, CXCL13, CXCL14, CXCL16, CXCL2, CXCL8, CXCL9, HGF, NGF, PDGFB, PF4, PPBP, S100A7, S100A8, S100A9, VEGFA, XCL1, XCL2
